Paper: PMC9170242
Source: Rummagene, which extracts columns of genes from supplementary tables. Genes are given as human symbols even where the study used another organism, and not in the table's order.

Column: elife-77598-supp4.xlsx-Sheet1-Ortholog_GeneID
Genes (506): SWI5, DCK, CTR9, SLC25A36, PRIM1, GID8, CFL1, FKBP15, ITGB1, ELP4, HELLS, FIRRM, TOPORS, STK3, ATP6V0A1, NECAB1, RABAC1, PMPCA, UBE2T, PDPR, SLC20A1, VAMP3, MYH10, RSAD1, TMEM72, ELAC2, MSH3, LRRTM2, BROX, RAD51, HTRA1, GPD2, ABCA2, DPH3, CRAT, BIRC3, MINPP1, LIPA, TRNT1, HSPBP1, SARS1, ATP2A2, HUS1, DCAF12, LATS1, MMAB, SLIT1, LIPT1, ZNFX1, SLC8B1, PITHD1, HSPA9, SEC14L2, MAD2L2, DIS3L2, XPO1, NPEPPS, ANKRD28, GOT2, VCP, SVOP, BCAT1, CHMP2B, NDUFAF2, TENT4B, GPR143, ACAP3, DNAJB5, NARS1, SRGAP3, NFYB, ARMC8, MIMS2, SPNS1, CLTB, SLU7, CDC123, ACO1, STARD13, ZDHHC6, RAD1, PSPH, MARK3, MYO1E, GRTP1, PSMD13, SOD1, BRIP1, POLK, EIF2B3, OMA1, GINS1, FKBP1B, CLUH, BMAL1, NEDD1, CYP4V2, WASHC3, ASPN, FDX2, CTSD, TMEM208, WWP2, ANKDD1A, SORL1, ABCG2, ABCB1, SAE1, MRM2, SMPD1, SLC33A1, PUSL1, TUBB4B, ADAT2, CTDSP1, PCSK5, RANGRF, NRXN3, EBPL, SEC22B, ANKRD54, PHYKPL, SCD, CLNS1A, CLCN2, COX10, ACSL6, MOV10, RSAD2, LRRC70, NIT2, CDC37, ABL1, ACP3, FBXW7, ERCC1, NFKB2, TSEN2, TAT, TADA3, RPA2, EIF2S3, HACE1, GCNA, STEEP1, PAH, PITRM1, ANKRD36C, CHIA, SFXN5, FECH, EIF5B, KDELR2, DDX47, ALKBH6, IDH2, SRSF2, RIC1, ACP7, AMMECR1L, VCPKMT, NOTCH1, ANKFN1, RPS10, CNTD1, RMND5A, ADGRV1, ATP2C1, TMT1A, MGST3, BTRC, RPLP2, ADIPOR2, RAB21, VPS4B, ABCG4, PKM, ISOC1, EPHB1, EPDR1, PPIL1, PXN, SLC11A2, MYO1D, ATF7, B4GALT7, DUS4L, TBX5, POMGNT2, PCSK1, DUS2, LCP1, SLC25A19, GNAL, GLT8D1, GPD1, PAK3, FADS1, ASNS, MEGF10, CHAF1B, AJUBA, NTRK2, GMPPB, KLHL20, GOT1, TMEM18, RTN4R, UBR4, TOP3A, LRRK2, PRKAA2, FHL3, RHAG, CHMP2A, SF3B1, GBA1, PTRH2, EIF2B4, SYPL1, GARNL3, TBL1XR1, KIF1A, ANK1, TTPAL, ABL2, PRKAG2, AGTRAP, WWOX, SLC30A5, ABHD4, GBP1, TSFM, PHYH, TMEM145, FLAD1, PTPN18, PEX5, ATG12, POLG, RNF213, AOC1, FPGS, UBE3D, TRIP13, CTSL, MVP, PHACTR2, CHD1L, GABBR2, SLC35F5, NLRC3, ERCC3, SGPL1, SEL1L, MOGAT2, COP1, PSMG2, SLC60A2, NSFL1C, SELE, ABCC5, UGDH, RHOBTB1, DMC1, U2AF1, RHOT1, NAPEPLD, POLD2, CYTH3, WIPI2, PSMC3IP, HARS1, IDE, POMK, CUTC, PRDX6, RCC1, RDH14, ARPC3, SLC38A6, ARHGDIB, CAMK1D, CARS1, TIMM9, RTCA, RPS13, ITPKB, CTH, TWF1, CNOT2, CSRP1, NFE2, GPR158, GBE1, PRKCE, RGS6, DUSP12, POLR3A, MGAT4A, EGFLAM, STOML2, DCLRE1A, FGGY, ZFAND2B, TMCO1, SH3KBP1, EIF2B5, SCD5, RFK, AACS, CPN2, ARF1, BLM, XRCC3, TRMT5, GPN3, TMEM115, CASD1, ECH1, IBTK, HSPA8, QARS1, HAUS4, STARD6, ARFGAP3, NUB1, HAL, PSMD8, ABLIM1, TBC1D15, SPTBN5, EPHB2, ZDHHC9, CTSB, CALM1, HHIPL2, PHF14, LZTR1, FDXR, TBCB, CRK, SMPDL3B, SF3B3, ARG2, SNAPIN, REV1, DHX35, TPMT, SEC23A, VPS25, C4BPA, SNIP1, PTK2, TSN, SELP, DRP2, ZSWIM7, SOAT1, UBE2R2, COX6B1, RAD54L, MAPK7, LAP3, NTRK3, BCHE, PPCS, TVP23B, ERMARD, GPAM, CTSA, ZGPAT, VNN1, IGFALS, TPM3, SEC23IP, METAP1, CNTNAP4, TSKU, ARHGAP1, SLK, SLC25A29, DHRSX, SCCPDH, DDR2, LIMS1, HIF1AN, MPV17L, ADCK1, TRMT9B, VEPH1, LARP1, PTPRF, GTPBP1, CPA2, IARS1, GMFB, PNKD, MAP3K4, TEP1, WDR5, NPLOC4, COASY, DHRS4, STXBP1, PROM1, ARHGAP32, MBTPS2, UBB, PMS2, MYO1B, SLC35A4, PPM1K, PKMYT1, SLC25A11, RTKN, TARS1, IQGAP1, PLCD4, DNAJB2, SNTB1, SF3B6, PRKACB, TMEM42, MTCH2, UBE2S, ABCC10, PLA2G6, SPCS2, EPC1, MUC4, LYRM4, RDH12, RNF13, HAUS3, THNSL2, GFPT1, MEGF9, SLC25A40, MND1, SRPRB, SCARB2, COPG1, PSTK, RPS27A, NAA35, LRRC58, FIGNL1, DHFR, NFX1, EIF2B2, LARGE1, PDZD8, WDR45B, NNT, P4HB, SLC39A2, FGD4, PEDS1, ACTN1, CPT1A, MGMT, RPE, SEC24C, MAPK14, SLC15A1, TBCC, CAPZA1, ABCG8, QPRT, WNK1, QPCT, TPP1, SLC38A10, CD151, HYKK, SH3GLB1, CERS4, HSD17B4, GATD1, LAMA1, UAP1, ZNF665, MUSK, SNX2, TMED2, LINGO2, LRRC15, ATG3, EIF2S1, LASP1, GPT2, VIL1, RASAL2, PHB1, SLC25A20, HNRNPA1, PELO, LRRTM3, SIPA1L2, ITGBL1, ELOVL4, SEC61G, SNRPD3, METTL21A, MYO10

Column: elife-77598-supp3.xlsx-Sheet1-Mammalian_Ortholog_Ensembl_ID
Genes (13): CAPZA1, SSH1, ACTN1, MYO1B, MYO1E, GMFB, TWF1, ARHGAP32, SH3GLB1, ARPC3, SPTBN5, CFL1, MYO1D

Column: elife-77598-supp3.xlsx-Sheet1-name
Genes (13): ACTN1, MYO1B, MYO1E, CAPZA1, ARHGAP32, TWF1, GMFB, SPTBN5, MYO1D, ARPC3, CFL2, CFL1, SH3GLB1
